Paper: PMC11429586
Gene lists read by software from the paper's tables and supplementary files (Rummagene). Names were converted to human gene symbols, whatever the organism studied; row order is not kept.

Column: cancers-16-03240.nxml-Table_3-Gene
Genes (5): ABCB1, ABCC3, ERCC1, GAPDH, RFC1
